Paper: PMC8908790
Gene lists read by software from the paper's tables and supplementary files (Rummagene). Names were converted to human gene symbols, whatever the organism studied; row order is not kept.

Column: JEM_20211273.nxml--Phenotype
Genes (8): CCR7, CD19, CD24, CD27, CD4, CD8A, CR2, PECAM1

Column: JEM_20211273_TableS1.docx-0-Gene
Caption: searched for candidate genetic variants based on the AR inheritance model given familial consanguinity (**Table S1**)  lists the homozygous rare variants found in WES analysis and shared by P1, P2, and/or P3  Click here for additional data file
Genes (45): ADAM12, AFF3, ATXN3, C6orf118, CACNA1H, CACNG2, CIMIP2B, COLEC12, DOCK1, ECE1, EIF3CL, EIF3D, ERVV-2, FAM120A, FAM234A, GBE1, H3-4, HRCT1, INVS, JUP, KDM5D, MEAK7, MEOX2, MYH9, NBPF12, NPTXR, OR2AG2, OSGIN1, P2RY8, PKDCC, PLXNA4, POLE, POP5, PPM1K, PRDM8, PTPN13, RAD51B, RFX4, SLC10A4, SOS2, SPDYE1, TAS1R2, USP18, ZC3H7B, ZXDA
